Paper: PMC10769272 (part 2 of 2)
Source: Rummagene, which extracts columns of genes from supplementary tables. Genes are given as human symbols even where the study used another organism, and not in the table's order.

Column: media-2.xlsx-Supp_Table_10-Unnamed_7
Caption: seven patients, including four CSF specimens from Non-Hodgkin’s B-cell lymphoma patients with leptomeningeal involvement (**Supplemental Table 1**)
Genes (356): PTPRJ, LCP1, SEMA4B, GLOD4, C16orf46, PRSS8, TNR, LCN2, TMEM132B, CTSD, ERAP1, SAA4, SHISA7, PTPRR, GRIA4, CNTN1, SLC6A1, VSTM2A, THBS2, TPP1, KPRP, LY6D, VSTM2B, CRISPLD1, FREM2, PTPRN, CSPG5, LTBP2, B4GAT1, EPHA4, HLA-A, DNER, LHPP, MANSC1, ICAM2, PLEC, IGFLR1, PNOC, AZGP1, CEMIP, PENK, TMSB10, BST1, STC2, DBH, CPN2, CLEC5A, HLA-C, ATP1A1, TNIP3, DCD, ITGB1, TBCA, RTN4R, LTBP1, CDH4, ITIH4, ARHGDIA, TALDO1, LINGO1, ITGAM, EFEMP2, TFF1, ADAM15, CD81, SERPINI1, TNFRSF14, TIMP1, TDRD5, PEPD, LAIR1, PON1, PDIA4, SH3BGRL3, APCS, SEZ6, CALU, SECTM1, KIF13B, ADIPOQ, APOM, MMP9, TYRO3, LUZP2, GRN, EIF4B, EFNB3, ADGRL1, PPIB, COL4A2, CFP, ATRN, AHCY, C1QA, PDGFB, WFDC1, COMP, NGFR, GC, ITGB2, CD177, SERPINA6, TAGLN, FRAS1, NAGPA, SPOCK1, KLK8, CPN1, MGAT1, S100A8, CAPG, CCL14, AKAP7, TPM3, WSCD1, HPX, HSPG2, SPON2, CHL1, YWHAG, CST6, TECTA, ITIH3, TMEM132D, CAT, SEZ6L, H1-5, FCN3, GUCA2A, BTD, RBP4, ORM1, GSS, CDH13, PCMT1, SF3B1, GALNT6, SERPINC1, EMILIN2, NCAM1, GUSB, DMBT1, BCAM, DDAH2, C8B, DCBLD1, THY1, HLA-E, MYH11, SCGB1A1, C1QC, HS6ST1, TMEM132C, GASK1B, SPARC, APP, CD33, GLO1, CD58, CFD, SCG3, ARSA, ALYREF, PCSK6, CD27, XYLT1, PPBP, FYTTD1, EFEMP1, APOA1, COL6A2, PLXDC1, CNTN6, BST2, NAGA, WFDC12, HABP2, TKT, XPNPEP3, CCT8, DIRAS2, ACAN, RTN4RL1, ITIH2, DYNC1LI2, PFN1, HACD3, HBEGF, TNFRSF1B, CFAP119, SCG2, CADM2, NPTXR, NPPC, VWA1, GDI1, SERPINA4, CNDP1, PCDH9, AJAP1, COTL1, CEP192, VWC2, PTPRS, TAC3, SELL, LASP1, S100A11, CELSR2, ANPEP, PIGR, WSCD2, VGF, RCSD1, GSR, ITM2B, PEBP1, SCN3B, APOA2, C5, SPINK5, ARHGDIB, S100A4, LAP3, CLSTN1, DSG1, PTMS, SLC2A13, LSAMP, PAPLN, THBS1, F10, SPINK1, PRAP1, CRISP3, ADA2, SULF1, FCN2, ARG1, NPTX1, ORM2, ANKRD11, HTRA1, MMRN2, C1QB, TF, CELSR3, PAM, ELFN2, LMNA, CADM3, SFN, TAC1, GPLD1, PTPRC, C8G, IGFALS, SUB1, SPINT1, CHGB, APOC3, ICAM1, AFM, CPE, KRT18, EVC2, GP1BA, PCDHGC3, NPTX2, LRG1, CAMK2D, SIRPB1, TFF3, LPA, ADAMTSL4, DPP4, PDE9A, APOC1, ASPH, ENAH, RPS14, SLIT1, RRBP1, SERPINA3, ROBO2, ZNF423, CDSN, CALD1, DPP10, CNGA4, DSC2, KRT6B, TNFRSF21, CDV3, DPP3, GPR180, RAD23B, SLIT2, TNC, IGFBP7, MBL2, CD84, NETO2, GLDN, PLOD1, NTM, CLCC1, C1RL, CD163, MDH2, COL21A1, EFCAB14, LAMA5, CTSS, LEAP2, SH3BGRL, PARK7, DSP, APOL1, RSL1D1, FUCA1, FCMR, RANBP1, GPNMB, HNRNPA2B1, A1BG, CUTA, FGG, FLNA, SPOCK2, GALNS, PTMA, GPX3, LYZ, IGFBP4, MANEAL, PTPRD, BLVRB, ANKRD18A, CSTA, CPB2, GPR158, ATP5F1A, MARCKSL1, EPDR1, F12, MFAP4, C6, CGREF1, FMOD, LYPD3, ICAM3, TRAF3IP3, C2, FBLL1, F11

Column: media-2.xlsx-Supp_Table_13-Unnamed_1
Caption: seven patients, including four CSF specimens from Non-Hodgkin’s B-cell lymphoma patients with leptomeningeal involvement (**Supplemental Table 1**)
Genes (10): B2M, PARK7, HPR, KLK6, APLP1, APP, MAPT, APLP2, TF, BDNF
